Paper: PMC3408577 (part 5 of 10)
Gene lists read by software from the paper's tables and supplementary files (Rummagene). Names were converted to human gene symbols, whatever the organism studied; row order is not kept.

Column: NIHMS382267-supplement-3.xlsx-Downregulated-Gene_Symbol_5
Caption: fold change in 5/17 (29%) of the tumors with erlotinib acquired resistance (Figure 1b, **Supplementary Table 2**)
Genes (1892): CEP112 CD82 SYNGR1 PPP1R14D NPAS2 EIF4A2 ITPR2 TMEM165 PRKD3 SAA4 ADGRF1 FKBP15 BACE2 THRB GSTA4 NR1I2 OSTC CHIA ELF3 PLAAT4 TLR5 SNX18 GSPT1 SCOC GCNT3 SLC19A2 GBP6 TLR3 CIBAR1 PLAT USP28 CARD16 RFX7 STC1 JAK1 TBC1D30 NTN1 VDR ENKUR DRAM1 TNFSF10 PLCL2 SP110 MAGOHB P2RY6 KCTD6 PIGM HSPA8 FAM110C PSPC1 LY6E TRAM1 RGS12 CLEC2B SCAMP1 COL1A1 PIK3AP1 MFAP3L PHKB PAEP LAP3 KCNJ16 SOCS2 IFITM2 CASP7 SAMD12 P2RX4 PIK3C2A APOL1 DST TFPI2 PTPRJ TTC39B ZEB2 PICALM VCAM1 NME7 KRT14 IFI16 RNF144A C9orf152 SHANK2 NRTN CYTIP FAM13A SCNN1A CSTA CTTNBP2 JAG1 RASEF DNAH7 CSAD ATF3 KCNK3 NR2F6 ERO1B SMAD5 SEMA4D SGK1 ARF1 FXYD2 SHFL XXYLT1 B2M FFAR2 CTSE VIL1 FLRT3 FRY FUT2 CTSC EML4 DSG2 SINHCAF CD74 CDC5L PARP14 ALPG SH3TC1 SNX27 CKAP4 MMP12 DCDC2 BMPR1B DDX17 FBP1 PRR15L KLF7 ID3 TMEM40 PIAS1 PCDH7 EPAS1 SLC16A14 GFPT1 LRG1 CATSPERB TMEM167A LYPD1 KIAA1217 GPLD1 MMP13 IER3 ANKUB1 HERC6 MMP10 SLC44A1 XRN2 CTNNA1 RAB3D MORF4L2 SORL1 KCNQ3 UBE2L6 SCCPDH RNASE4 ADM RBPMS ADARB1 KLK8 TFAP2C RBM39 FDFT1 STK32A SNN KLK10 HPGD MCPH1 GBP1 ZSCAN4 PGM3 ACE2 GJB2 DBI PNMA2 COXFA4L3 NSMAF MLLT10 EGLN1 GALNT12 TPR BCL11A CSGALNACT1 ARHGAP26 LBH PTPRK MYO1B BEAN1 ARL4D IKZF2 FRMD3 KRT6A SLC3A1 SAV1 HTR2C XIAP TMEM259 VPS9D1 VEGFA PRUNE2 GPR160 SKIC8 QPRT SREBF1 UGT2B15 MMP28 CORO2A TMBIM1 WWP1 ABAT ZNF467 INSIG1 XAF1 ADCY5 SERPING1 HS3ST1 FGD4 HECTD1 GABRR1 ACER3 SERPINA1 ACSL1 ATOSA CLTRN ALDH1A1 ZFYVE21 HLA-G HDHD3 HLA-E TMEM216 GRAMD2A ESCO1 ABCA12 STON2 DSE ATRN KRT23 STIP1 CYP1B1 SLAIN2 PPP2R3A RPAP3 ISG20 B3GALT5 PKIB SLC22A15 TRIM10 ALDH1A3 TMEM63A VSIG1 PCGF5 LIMCH1 GAL3ST1 CLRN3 ANKRD22 SMPDL3A RAC1 SUPT16H KBTBD7 IL32 CREBL2 NFKBIA COL2A1 PRNP ATP2A3 DEFB1 KIAA0040 F12 TFG ARMCX1 PPP1R3C C4BPB BATF2 LMO7 PLS1 RPS6KA2 DDR1 LPAR1 FOS IL1RAP TMC6 ZDHHC21 PRKAR1A PARP10 BBOF1 CCSAP TMEM163 ARMCX4 PARM1 CLIC5 EBF4 PADI3 HSD17B2 KDM5A MALL ELL2 JPH1 PLBD1 FAM149A PLXNB2 MAP3K13 GLUL CBLB MIGA1 SPDEF RIMKLB ACOX2 RGS22 EEF1AKMT3 SLPI BCAT1 DENND2D PLXND1 NME5 MYCL PRKACB MECOM VPS53 PDZK1 CAPN5 KCNQ1 TLL2 RAB4A TREM1 ITGA6 CYFIP2 NFE2L2 RHOV TCIM ZCCHC2 AZI2 WAC GPR68 HGSNAT NFE2 CHD1L SLC39A8 C5orf15 SESN3 SERPINB2 GJB1 RIPK2 SNX10 S100A8 FCMR GABBR1 MATN2 CD47 MAP3K5 LAMP3 TBC1D32 DIPK1B ENO2 EPB41L4A FAM89A TENM2 IL7R FGG UNC13B ZNF750 C1orf21 CSTB LIMA1 SLC22A23 ZFP36L1 DISP1 UBTD2 KRT16 C1orf198 MACROD2 SNAP23 CCL20 GORAB EVA1C PERP SPINK1 NBEA RAB27B GALC GBP3 CXCL14 FOXP1 SLC6A20 LRIG3 CYP2C18 CDC42SE1 FSD1L ATP10A LTBP3 FAM171B LYN TAF11 PRODH SLC6A14 PFKFB2 OAS1 FGF2 ARPC4 LACTB SOX6 FTH1 RERG RASSF4 NR1H4 BLNK DIPK1A CEBPD PKP4 B3GNT2 AGPAT5 PDP1 DORIP1 BTG2 CXCL11 STEAP2 SLC17A5 FBXO3 BDKRB2 F5 GSTM3 DUSP9 SLC37A1 SLC44A5 TSPAN8 ATP10B MAGEA3 SERPINF2 TOR1AIP1 LEFTY1 SPINK5 PRKCI INHBA DENND1B C1QTNF6 FRMD6 GAREM1 IRAG2 PER3 PTP4A1 SIDT1 DIXDC1 HCAR1 BTN3A3 RIMKLA GFOD1 OSGIN2 PLEKHH1 CELSR2 CRK ID2 MTUS1 ZFP36L2 LIPH EEIG2 TRIM5 CSGALNACT2 EPHB1 ARHGAP5 IL13RA2 CDC50A KDM7A HPS5 NCK2 SPIDR TEX9 PITX1 XBP1 DIRAS2 TLE2 DOCK9 TMEM50B KLHL28 BTG1 BPNT1 LCP1 BIRC3 ERP44 TGFBR1 B4GALT1 PTAFR STOM SULT1C2 ABCC6 PDLIM3 OASL MTR PDIA6 KLF13 TMPRSS3 F11R IER5L HNF4A CHD9 HAS3 ABHD17B MXD1 BPGM KBTBD11 ZNF567 ITPR1 SPRR3 TMTC3 QSOX1 LIPC RRAGD BID SYNE2 CYP2C9 LNX1 IL1RN TMED10 GBA3 IL6 EIF4E3 PDXDC1 ADH6 TRIM9 ADGRV1 KBTBD6 RAPGEF5 CCDC186 CYP27B1 C6orf62 ZBP1 LAIR2 PLSCR1 PADI2 LGSN SPHK1 CXCL1 GPNMB CPE PDE8A NKX3-1 KDM5B TNFAIP3 LUM USP15 CEBPA NDRG1 CREG1 GJA1 RAB7B DCBLD1 STX17 MKNK2 KLF9 IFI44L UTP14C REEP1 ABCB10 DUSP4 MYO3B RGS3 IYD CAPNS2 DNAJC3 TMEM41A ARHGEF28 AMOT ALDH3B2 CXCL10 MMP15 BDP1 ALDOB SYNGR2 IFNAR2 CALHM6 MAF NR2F1 NPC1L1 EFNA5 IER5 TAPBPL SLC52A3 SLC16A10 DDX60 ARHGEF10L PON2 MAML3 PAG1 PPM1K SLC27A2 FEM1B VEPH1 RNASET2 TRAFD1 IGFBP3 DUSP10 SHC3 GDPD3 SLC12A2 GCHFR FAM120A LYZ TOX3 VAV3 VLDLR HGD CYS1 KISS1R MMP3 PTPN13 RBM8A CEACAM6 SLC39A5 CXCL16 OCLN BCL7A DPP4 HLA-F LPIN2 CTSL SMAD1 ASRGL1 PAPOLA RESF1 CFI MCL1 RHOB DDIT4 CASP1 ASGR2 ALPP DNAH2 LPAR5 HOPX C1R STAT1 FXR1 AKR1C1 SUCNR1 ERO1A TSPAN12 IFITM1 DNER MUC15 USH1C DENND4A RCN2 ERRFI1 SYBU SIRPA HSPH1 BCL2L14 HLF MR1 LGALS4 MGAT3 PRLR GYG2 ALS2 NCOA1 MX1 CDK12 SLC2A12 MTMR12 KMT2A RAB38 PPP1R14C TTC39A ORM1 TRIM11 RAVER2 IFIT2 LCN2 SPTSSA CLCA2 MAST4 ALAS1 TMCC1 RCAN1 DEPTOR EVA1A KRT15 MGAT1 CHI3L1 NEB SAMSN1 NBN GRHL1 TTLL7 ST6GAL1 RAB25 PRSS8 EFNB2 C4BPA EPSTI1 LRRC19 PRICKLE2 ZNHIT2 SELENBP1 COL15A1 TXNDC15 WDR72 CEACAM5 RBM11 SRD5A3 P3H2 PGCKA1 ADAMTS9 MCTP2 SLC43A2 PRXL2A MACC1 SMCO4 AKR1B10 ACBD3 REC8 SUSD4 TTC3 TBC1D2B RAB23 ANXA13 PLA2R1 GUCY1B1 ARRDC1 FUT4 NEURL3 GABRP BLZF1 LOX DAZAP2 LRRC41 FMO5 TRANK1 SQLE SLC4A11 RBM6 SGPP2 IFIH1 USP47 DAB2 CXCL17 HNMT KYNU SPAG4 SDCBP2 SLC46A3 RSAD2 HELZ2 TMED2 ODF2L ANGPTL4 STS HAL SLC31A1 AICDA MPP7 IREB2 CREB5 ZNF91 EHBP1L1 CCDC32 HLA-DRA MINDY2 GULP1 SPTLC2 SQOR TRPM4 CTNNB1 NR4A2 FAM174A KCNJ15 ZNF503 CPNE3 DHRS13 METTL13 OAS3 RNF183 MSI2 ACVR1B OPTN CDH1 EFHC2 ATP6V0D1 RAD21 PTPRU GPR157 SYTL2 ZNF678 FGFR3 CXCL2 FZD5 SEC24A GPR137B TAGLN2 ONECUT2 NFIA EHF TP63 NMI ANKRD36 ARHGAP44 ST8SIA4 TMEM67 PPM1B C9orf57 SESTD1 EXD3 CSRNP1 ADRB1 EBI3 GLTP TRIB1 LGALS2 EMB BCL2L15 BST2 ZNF827 IL40 TNC DNAH11 GDA SERPINB7 HNF1B SYT1 PCSK9 LAMC2 HMGCS1 FUT3 MAGED2 HSP90AA1 TGM2 TC2N IDH1 MAFB NRARP C5orf22 OLFM4 HLA-DMA LRP4 TRIM31 PDPR SNCAIP GPHN CXCL6 CCNYL1 RALGPS1 RHOQ NFKBIZ WSB1 STAT3 AGR2 SULT1B1 TRIM29 IL19 GALNT2 ZNF641 PLPP1 ZG16B AKR1C2 STARD5 SKAP2 CCT2 CARD14 IFITM3 CD46 PDZK1IP1 CRP PIK3C2B LRP12 GRB7 CIMAP1B TSPAN1 CRYL1 RPRD1A TNIP3 RCAN2 LITAF SLC44A4 IFNGR2 GJB6 FGFR2 TGFA KLF6 LRRC8E ZBED1 MPZL3 ZC3H12C ZDHHC14 ADAM10 RBAK IL33 DYNC2LI1 ST6GALNAC5 PDE5A TMEM97 MARK1 APOBEC1 ST6GALNAC4 DOCK8 CTSB HYAL1 MSX2 MUC13 YOD1 SPOPL MYO15B GK3 CLDN7 NECTIN2 PCDHB2 SMAD6 TIMM17A SOCS1 ATRX LAPTM4B NR5A2 CDC42EP1 ARSL IFIT5 ANK3 KRT6B MX2 CPD CIB4 SOWAHC SC5D KPNA5 MTAP SUSD2 CLIC2 KLK11 PID1 NECTIN4 TP53INP2 SMPD1 SAT1 HLA-C ARL6IP5 LYNX1 ID1 PELI1 SERPINE2 TPM4 DYRK2 SLCO3A1 SNPH RAB15 LYPLA1 BLOC1S6 RBBP5 STARD10 HRH1 ARLN RND1 FBXO16 RNASEL CACNB2 TMEM140 PLK2 CSF2RA LY75 IRAK2 PITPNC1 PYCR2 GPX2 ZC3H7A KRT12 MILR1 HHLA2 ZNF22 LRRC28 KCTD11 GK DENND2B LIMK2 NUMB LAD1 CMTM3 PMEPA1 GLTPD2 FMNL2 MATR3 DNAAF9 KHDC4 TAP1 TNS4 TCN1 PDIA3 TSPAN31 PIK3R1 LONRF2 LBP UGP2 KCNK5 IGFBP7 SPINT1 CDKN1A REL CASP8 TTYH3 SLC6A6 TNS1 LRRC1 EPB41L1 PLOD2 OPA3 PEA15 RIN2 TFF1 SORBS2 GPD1 HILPDA CCL2 RNASE7 UGT8 NIPAL2 GGA1 HINT3 S100A14 PCDHB7 ATP8B2 BACH2 SPX BTN3A2 TM9SF1 LY96 PBLD MCC OXR1 RIT1 PHACTR3 PROM1 IL27RA LPGAT1 ATP11A EDEM3 DNAJC15 TP53 RTP4 MYH14 KNDC1 GRB14 IL17C ETS2 SLC28A3 FAT2 LDLR TFCP2L1 SOX7 DHX9 ZFAND6 C1QTNF3 MAP2K6 MUC20 SKIL KIF21A TOB1 MUC4 PPP1R10 ARPC5 S100A2 RHEX GINM1 NOSTRIN DEGS1 TUBB2A ST6GALNAC1 EPS8L1 ENY2 PPP1CB ANXA4 TMEM117 CCPG1 FIP1L1 HOXB8 GPATCH2 PJA2 SP100 USP34 ZNF75D DRAM2 P4HB RAB1A FAM81B STBD1 DLG1 RBBP6 JAZF1 PPBP OPLAH SLC4A4 PPFIA4 ZNF718 ST3GAL5 PSMG4 CP ASS1 OAS2 CLINT1 SCN3A GUCY1A1 KCNC4 KRT13 SRCIN1 PLCG2 SEC24D DTNA SPRY1 VGLL1 GALNT18 TET2 STARD4 ANXA10 C5orf24 HSH2D PIGC TPD52 TBC1D8 MTRR MREG IFNGR1 TSPAN33 FN1 SSR1 LRRC66 NCOA3 CRABP2 KRTAP2-4 MUC5B TMED3 TAPT1 UCP2 LRP5 PON3 HYCC2 MMP1 CCNG2 CCL5 DNAJB13 PTX3 FUT6 NEBL ZNF738 CXCL5 ATP6V1C2 TNIK CISH BMF APH1A IFIT1 ADRB2 ZNF320 RAMP1 DSG3 SEC61B CDC14A RNF19A HIVEP3 LTBP1 C3 FBLN1 VRK3 ANKS4B IL37 EHD4 BCL3 UBALD2 RMDN2 SEMA6A IFI35 SERPINF1 GAS2L3 RNF213 ASAH1 IFI44 SIK1 YLPM1 CAPN3 NALF1 CNKSR3 ASCC3 CEBPB NHLRC3 SPP1 MRPS14 DUSP16 FST EFNA1 ATP5MC3 ADORA2B SYK CAMK2D LTAP1 TNFSF15 MUC5AC SPRR2B HSP90AB1 KIT EPPK1 ZNF703 TSPAN13 RRP15 GNAQ PLD1 CCNJL DSC2 PFKFB3 KANSL1 BMP2 BRWD3 PELI2 SLC25A37 SERPINB13 SESN1 ZFP57 ZC3H12A PTPN4 GGT1 NMNAT2 SLC40A1 IFI6 RGS2 DAB2IP FH TMPRSS4 RPL22L1 HAVCR1 CA12 ATP6V1A CHI3L2 GPR15LG FAM20A ACMSD TUT7 RASSF6 SERPINB3 MPZL2 KANSL1L AZGP1 ATP13A4 MAGI2 DTX4 SOX2 FOXO1 RASGEF1A VIPR1 RASGRP1 COL5A1 PIGR ACSM3 GSDMC CNIH4 SLC44A2 NBPF10 SERPINA3 CYP3A5 DOK4 SGPP1 CEACAM1 FREM2 PCDHB16 DENND2C CHST4 TMEM45B PLEKHG1 GIMAP2 TAGAP SPRED1 TYMP GOLM1 FXYD3 BRI3BP LRP10 CFHR2 FOXC1 SLC2A3 CCDC198 ANKRD50 PTGS2 SLC35A3 FGA MFSD2A PTPRH SLC18A2 NCSTN YWHAE MN1 SLC18B1 CLDN23 BMP1 MUTYH ATP7B BHLHE40 AP4B1 ULBP2 OSR2 SRSF12 SLCO2A1 PGK1 PPP1R13L CAPN8 AGR3 IL36G SCD PLLP BMPR2 KLHDC7A SELENOS CHODL TJP3 IQCE MAP3K2 IL10RB C1orf115 ARSD ITGB4 GTPBP2 HSPA12A CLDN3 SEMA4B THSD7A SNTB1 CDC42BPA PDGFD TMEM65 F2R SLC39A6 ALPK3 PIWIL4 GAD1 NEDD9 TUSC3 KMO TXNIP HECW2 HLA-DMB CXCL3 RAB31 SPRR1B SECTM1 IL36RN CADM1 DEPP1 UBA6 SCD5 USP18 CHMP4B ENDOD1 APPL2 DIP2B PRRG4 NCF4 ZNF655 NPNT TNFAIP6 SH3PXD2A C1S SEC14L4 PPIC IL7 ZNF626 DEPDC7 SLC30A1 NDUFS1 AK7 AKR1C3 ENPP4 HOXA13 TRPS1 IL6R CDC42EP5 UST PTGES INHBB CFLAR AGFG1 S100A12 TRIM14 RIGI WWC1 DNM1 DNM3 PGGHG GRIP1 SLC16A3 DNAJB9 SFN SERPINB1 KITLG AIM2 AQP3 GLT8D2 PCSK6 STAU2 SMARCA2 ARFGEF3 BCL2L1 CCR1 PLAAT3 PPP1R3B FREM1 SPRR1A MTMR11 ALOX5 CARHSP1 NDNF C12orf57 TARS3 PI3 NAPSA F2RL1 LRRC31 JUNB PLA1A PHLPP1 ACVR1 BAAT BACH1 TM4SF4 ZNF32 RRBP1 GJB5 FAM20C A2ML1 ZNF704 CYP4X1 LGALS9 DAPP1 TMEM184A PDLIM5 LY6D CCL28 GOLGA2 IL1B WEE1 APOL2 TBC1D8B ADAM28 ATP1B1 KDELR3 SCARB2 IRF9 SHB DCP1B PRDM1 TFF2 EFS PLD5 RBMS3 CMPK2 AGA PNKD GDPD1 POGK CA2 FYB1 TLCD3A COBLL1 SH3BP2 MGAT4A TMCO1 IDI1 SULT1E1 CDYL CEMIP ZNF189 ITGB8 SLC60A1 RAPGEF3 TSFM PHF11 VSNL1 INSR FBXO32 OSMR MRAP2 SIPA1L2 PPP2R5B BCL2A1 CEACAM7 RNF144B KRT5 OTUB2 ST3GAL1 TLE1 PRRC2C RAB18 RIOK3 MMP7 PCYOX1 DNAJC22 ICAM1 S100A7A TBX15 MSMO1 AKAP13 GPBP1L1 RGL1 ATP6AP2 STK24 USP53 ZBTB6 CACNA1D MOB1A GOSR2 PIK3R3 MAGEA6 UGT2B28 IWS1 PTGFRN MAPKAPK2 EDN1 PLXNA2 FAM3D PDE7A MDM2 GLDC ISG15 LGR6 ITGB6 GLRX ZHX2 GDF15 HMOX1 ACTB N4BP2L2 TAF9B TCP11L2 NEK7 TFRC FGFBP1 FOSL2 TOX NOX1 IDO1 DENND4C GLIPR1 TPM1 EXOSC6 SAMD13 RNFT1 HFE ANKRD37 BBOX1 RHOBTB1 TMF1 FNDC3B DHRS3 EPDR1 IL1R1 LACTB2 IL6ST HSP90B1 CXCL8 FNIP2 CYP24A1 MLKL ETV6 ACKR3 DSP RNF145 FERRY3 TIPRL GGT6 ADAM9 PCDH9 APOL6 CASP4 HES1 BLVRA MAMDC2 APCS STEAP1 SH3RF1 HLA-B GALNT4 NIBAN1 RNF141 ENO1 HS6ST2 SPRTN PML COL13A1 DUSP1 BAMBI RSPH1 KRT20 ZNF682 CFAP251 SLFN5 STEAP4 KIFAP3 CFB FOXE1 FA2H ENSA NAMPT TMEM64 PTHLH RDH10 BCL6 MSTO1 MIDN MSLN CPEB4 SCAPER TMEM37 YWHAB DENND5B AFG2B C19orf18 MPZL1 HABP2 IGFL1 CYP4V2 JUN TMEM182 SLC11A2 CGN MARCKS S100A9 TPCN2 KRT17 ENTPD7 TFEB XPR1 MIS18BP1 ERG28 ISG20L2 CXADR SAMD9L PPP2R2B SOD2 MDM4 IQGAP1 EIF2AK2 OPN3 ERICH5 GNAI1 POFUT4 PRRX2 SDCCAG8 FOXA1 PDZD8 NLRP7 RDH13 SGMS1 NCOA7 PLEKHH2 VPS18 PLAUR TM7SF3 TANK THBS2 ACSL4 SACK1A MIMS2 C5 CYP3A7 CPM SPRY2 MAB21L4 ANG CD24 SLC6A12 PLEKHF2 CACHD1 CFH PTGR1 PAPPA FZD6 TMEM70 PKP2 MAGED1 ITM2B CRYM MT1X PDGFC SCPEP1 KCND3 IRF8 TRIM15 GPRC5C MFSD6 LDAF1 TMEM106A SERPINB4 FABP6 IL1A EGLN3 CEMIP2 TOP1 SH3PXD2B CLDN1 IRF7 TSPAN3 SHC2 RAB27A ZCCHC7 IL4R GNE CDH6 MPC2 NOTCH3 IGFBP2 KLF4 GNA14 CLIP1 NCALD SSBP2 SLITRK6 CDH17 GLYATL1 WNK1 TMC5 TUBA1A HSPA13 RHBDL2 RAB11FIP1 DEGS2 CCNY PAPSS2 KCTD14 TDG PARD3 ADGRF5 PLPP5 LYPD6B SYT13 DGKA DNAJC17 ASPHD2 FKBP14 SLC2A13 PECAM1 HIBADH CD14 GORASP2 RAB8B VNN2 KLF5 ARSB SLC2A10 TWF1 TMC8 DBT TNFRSF11A ATP2C2 SMN1 EPRS1 C2CD4A NFKB1 ACAT2 PPFIBP1 DSC3 PTPRB NEK2 ATP8B1 ZBED2 TNFSF13 CYP26B1 CLMN LGALS8 EML1 EZR RNASE1 ROS1 S100A7 CNDP2 ADSS1 DUSP6 XDH SNX25 ARRDC3 AMOTL1 NCKAP5 EGR1 CLEC7A VAMP4 CERS6 IFI27 VTCN1 TMEM45A KLF8 ARSJ SPATA6L C21orf91 PPARD IFI30 ADA RND3 ERBB3 CASP6 ADTRP ALDH2 HLA-DPB1 IVNS1ABP AOPEP TIMP3 RNF128 KCTD15 PTPN12 KCTD12 ADGRF4 IRF6 NRIP1 FHDC1 PLA2G4A MAP3K8 PHOSPHO2 TMPRSS2 USO1 TNFAIP8 H2BC21 AGT SIX1 RALGAPA2 HBE1 NEURL1B TM9SF2 NHERF1 IFT70A ITGA2 EPB41L5 ABHD5 SLC6A8 CALML4 AHCYL2 CTSS C1orf53 RHOA COL27A1 CCND1 TNFRSF21 PPP1R1B GPC1 ARHGAP30 HLA-A COL7A1 CYP2C19 MOB3B SDC1 SELL EID1 SCGB2A1 C1RL VNN1 PSEN1 PPP4R4 TTC9 PTPRD MAFF RAB5A FZD1 PLPP3 NECTIN3 GRTP1 SUSD6 AMD1 CPXM1 FGB SLC5A9 RBM3 IFIT3 AQP1 ILF2 COL28A1 ABLIM2 CX3CL1 YIPF5 BATF TRPC6 TRIM22 EXT1 DNAJC12 PDGFA THBS1 TRIB2 MAB21L3 ZNF618 EMP2 PER2 PPTC7 ANKRD36B MUC1 HLA-DPA1 MYDGF SNAPC3 PGLYRP4 PDE9A ETNK1 RAB9A HLA-DQA1 MAP4K5 KDELR2 SCN9A SOCS3 S100P CASP10

Column: NIHMS382267-supplement-3.xlsx-Downregulated-Gene_Symbol_6
Caption: fold change in 5/17 (29%) of the tumors with erlotinib acquired resistance (Figure 1b, **Supplementary Table 2**)
Genes (1946): CCNJL RAB3D ERP44 C5 SPRY2 PLSCR1 ACE2 PER3 NRARP BCL2A1 CDC42SE1 TAP1 AHI1 IL40 DTNA NIPAL2 CFB PDE4DIP ARHGEF9 SLC2A13 CEP112 ZSWIM5 PDZK1IP1 RNASE4 ATP2A3 TOX3 RASEF GOLGA1 GUCY1A1 MGAT4A CTSB SLC2A10 COL4A5 NCOA7 PTGFRN TLE2 SPTLC3 DDR1 ZNF33A COL5A1 WLS TCN1 CORO2A MID2 ITGB8 TMEM163 ZFAND6 CAPN8 VAMP4 LIMK2 SLC2A12 PLXNB3 GRAMD2B CBLB IGFBP2 TTYH3 C1GALT1C1 FAM20C KANSL1L RAPGEF3 CCDC186 TUBB2A THRB DNAH11 MTSS2 SERPINE2 PEA15 FASN UCN ENOSF1 OPTN IL15RA SEC16B CXCL17 PDLIM3 QSOX1 IYD PLPP3 TNC CP PLOD2 GFOD1 BANK1 SEMA6A NCK2 ANKUB1 SLC6A20 NSUN7 L1CAM LRRC66 GPATCH2 OBSL1 ANO4 BAAT RAB8B TDG BTN3A3 CPEB4 PTPRD KIZ SREBF1 VPS36 MAGEE1 MKNK2 ZNF138 SLC17A5 LNX1 GPNMB STC2 DENND2C EPB41L4A STX6 SLC19A2 HES1 F3 IL36RN GAREM1 HSPA6 MAP1B PCDHB7 SPIN3 PIWIL4 GFPT1 WIPI1 RNASET2 KANSL1 RND3 MTCP1 ZNF117 IGSF3 PCSK6 FOXA1 DNAAF9 VSIG1 TRIM22 ACSL4 DVL3 FOXE1 GRHL3 PLRG1 PAPOLG ADAMTS1 DRAM1 FMNL2 SPAG16 SUCLG2 SURF4 PARM1 CHODL SEC61B PJA2 MOB3B LINS1 MMP10 APOH PTPRG SOX7 PCDHB16 LONRF2 PITPNC1 ETS2 PAM HOOK3 DHRS13 EPS8L1 SORBS2 FAM149A NFIA FMR1 PREP HDHD3 FBP1 GRIN2D FAM171B CYP2C9 SLC12A2 CSRNP1 HLA-DMA ID1 TRIM9 ANG TRANK1 BEX2 PERP ITGB2 DNM1 MUC20 NCKAP5 MTMR1 EFNA1 CXCL16 KCND3 CRABP2 TRIM15 ASL MREG USP53 CARD9 KCNJ15 SPRR3 ALDH5A1 B3GNT2 ST6GALNAC5 ANKRD36 S100A9 ZC3H12A ST3GAL5 COA1 DEPDC7 DPY19L3 GLCE MOB3A IGFBP7 MID1 ATP7B TMEM178A CCSAP GOLGA8A SRCIN1 NR5A2 DRAM2 FUT2 DPP7 ALG2 FST PDXDC1 TM4SF4 KLK8 SLC30A5 PSMB9 SHC3 UGCG DUSP1 KDM4B MCTP2 MYO1B KCNK5 PLAAT4 BMP1 CALHM6 STS ZFP57 PECAM1 PROSER2 PLEKHH2 PPP1R14C RHBDF2 TMC8 MAMDC2 ONECUT2 IFI6 CYP3A7 VNN1 TTC39C KIT SPHK1 BBX ALOX5 LIG4 PAEP TFRC FZD7 EGLN3 TCEAL8 F11R TRIM5 ENO2 BMP2 F2R MATN2 IFNGR1 TUBA1A TBC1D8B SLC4A7 PLXND1 FUT3 ZNF626 DNER RNF170 CXCL8 PRKCH CD46 OSMR ANXA1 NYNRIN TFEB MSX2 PADI3 FNDC3B MAST4 SLC67A1 PLD1 TOX TFAP2C FGA NAPSA ACBD3 IFIT3 CASP1 KDELR3 OSBPL3 ADAMTS9 ADARB1 S100A12 GYS1 LRP10 S100A10 GAL3ST1 HELZ2 SLC11A2 SCN9A ANKFN1 FBLN1 ZHX2 MOV10 HLA-F AIM2 CASP4 RBMS3 STX19 TEX9 TYMP KDM5B TMEM165 SERTAD4 PPM1H SLC2A3 ZMYND8 GPRC5C CYP2C18 UGT2B28 ZNF398 RAB25 SERPINB13 CBFA2T2 RDH11 BBOF1 HPS5 STK17A SAA4 GK5 GLDN EBF4 TREM1 DSG3 NHLRC3 AQP3 PGCKA1 MXD1 LRRC31 RAB3GAP1 PCDH7 B3GALT5 SIPA1L1 SERPINF1 S100A8 CTSO TENT5A SPIN4 RHOV PPBP ENTPD7 GORASP2 MAB21L3 LMF1 CFI CASZ1 KRTAP2-4 MAGEA6 TRIM2 INHBB SLC46A3 PDLIM2 NFKBIZ SNAPC3 FRY POPDC3 TRIB2 ZNF224 PPP2R5B TJP3 EGLN1 BLCAP USP18 OPN3 FEM1B PLBD1 SEMA4B FAM76A PALMD LPAR1 PPIC KCNQ1 TRIM69 MEGF6 TMPRSS2 UGT2B15 ASRGL1 CASP7 ALDOB ADGRF1 RASGRP3 SAMTOR PLEKHF2 SERPINF2 ZNF189 PPP4R3B LIPH RIMKLB GJA1 LCN2 IFNAR1 PIGA XXYLT1 MANEAL CREBZF DTX4 GARNL3 ST6GALNAC1 OAS2 IL33 CPE RHOB CMPK2 FBXO9 RIC1 GBP3 CLDN23 PACRGL EIF2AK2 SSBP2 NBEA CIBAR1 KLF4 ZBP1 ABLIM2 ROS1 UGP2 VIL1 EHMT1 ARAP1 CAB39L TSPAN13 FARP1 CASP10 AK7 CD74 HOXA13 VWA5A CYP4V2 RNF24 SH3TC1 CSTA RDH13 PIK3AP1 PGGHG TUG1 PDE8A PELI1 KRT14 NEURL1B ENTPD2 C2CD4A CLCA2 ST8SIA4 ATP13A4 BLZF1 LYN MTMR12 TMEM45B IL1B XBP1 S100P APOL2 GDF15 GRN TTLL7 GAB1 ARHGAP32 CTSS NECTIN4 KDM7A DUSP4 TAGAP SYNE2 MPZL3 BACE2 MMP1 ZBTB21 GALNT2 CLIC5 MCOLN3 ANKRD50 TCF12 MRPL50 CNIH4 CALML4 MN1 CCNG2 DHFR2 ASTN2 PSMB10 GORAB UBQLN1 NUCB2 FA2H MMP7 PLPP5 IL15 ATP10A DNAJC3 FDFT1 SPP1 MUC5B MTARC2 PRRG4 IGFBP6 ZNF827 ZNF211 GABBR1 RAB27B DEFB1 VCAM1 TGFA TSPAN31 HSPA1A RRBP1 RAPGEF5 QPRT CXCL5 NTN4 IKBIP DNAJB13 SUCNR1 NLRC5 SLFN13 SOCS2 CSTF2 SLC28A3 SMAD1 PPP1R3D B4GALT6 HLA-DQA1 RDH10 MALL EXD3 FZD6 WWP1 PFKFB4 TGM2 SYT1 CPM RASGEF1A TNIK ALDOC ARHGAP44 DOCK4 SLC38A9 BBOX1 LITAF ZNF682 CXCL10 SESN3 CTTNBP2 LRRC39 BNIP3L CYFIP2 TET2 EFNA5 FRMD3 KRT16 PATJ LIPC LGR4 DSC2 ADAM28 POGK FCMR NRTN BMP8B CSGALNACT1 TRIB3 RNF144B KISS1R STAT1 EPS15L1 DCDC2 PIGR PLEKHH1 SEC14L4 NASP MMP3 SLC27A2 MUC13 P3H4 ZXDB VEGFA GPR137B ZNF780A ZNF750 TCP11L2 SYT17 HOPX ATP11A SOX2 TMED3 IL7 ABCA5 PTHLH MPZL1 STAT3 SLC6A8 NHSL1 MR1 RIT1 AGT LRRC8B TNFSF10 PFKFB3 IL1A SELENBP1 PPARD PRODH ARRDC3 SEC24D FAM167A HAS3 ABCA7 CD24 C1GALT1 ZNF292 RASSF4 GGT1 HIGD1A NCSTN SPANXC SEMA4D FGB SHMT2 GPC1 PHACTR2 CSNK1A1 IL19 STX17 CLMN FREM2 HOXB2 SCD5 TMEM125 KNDC1 BTG3 CEACAM5 MRAP2 NHERF1 SPRR1A ITGA3 USP34 GPX2 ANKRD60 SERPINA1 SLC22A23 CCL2 SLC25A37 NUPR1 NREP FGG MAML3 KRT5 FAT2 ULBP2 SLCO3A1 GK DNAJC21 INSIG1 RAB38 PCGF2 TLR5 THEMIS2 TEF PXDN TOR1B GRHL1 ADTRP TPST2 NPEPPS ABCA12 CHIA YIPF5 CD47 SRSF3 STN1 OAS1 ADCY5 LY6E CFAP96 FADS3 LBP CARD14 AHR ZNF785 CKAP4 FGFR3 PLEKHS1 FOSL2 BRWD1 NPDC1 KCNK3 ZNF597 MINAR1 MORC4 TMEM41B CRACDL PLIN2 WHAMM FUT6 HECW2 LPGAT1 PDP1 HLA-DPA1 ZNF618 HHLA2 FTH1 PTPRB KRT15 THBS1 CFAP70 GGTLC1 MFSD2A BCAS1 TMEM74B GBA3 TBC1D4 FHL1 PADI2 KCTD18 TMEM65 PLSCR4 RASAL2 GNAQ ANKRD22 CTNNB1 SORL1 CEMIP2 DZIP3 COL7A1 COL9A2 CELSR2 SELENOS AICDA ABCB6 PTPN13 SLC44A4 LEFTY1 KCTD11 MUC5AC TMEM248 KRT17 SLC38A10 HYCC2 SLC16A3 OLFM4 GPX8 SLC35F3 ABHD17B ZBTB46 ARRDC1 C9orf72 PABIR3 SMPDL3A DUSP6 PCDH9 GLS ASS1 EPSTI1 C1orf21 MMP28 FMO5 NUB1 CREB5 CLDN1 RTCA RCBTB1 KLHDC7A EDN1 NR4A2 ARGLU1 ECHDC2 CDKN1A KIAA0232 P4HA1 ADSS1 LOX CTTN PCMTD1 APP ITPR2 FN1 IFI35 KLF9 THSD4 P4HB PRSS8 PLAT H2BC21 HLA-E NPNT RALGPS1 OGT HSH2D PBDC1 TPRG1 SIPA1L2 LUM COL2A1 GCHFR HSPA5 AGO4 HLA-DPB1 CYP3A5 DOCK9 BNIP2 FOXC1 ADRB1 PGF MATCAP1 ZG16B TNFSF9 STBD1 PCDHB10 PNKD SNX25 PML TMPRSS3 CIB4 COL24A1 SULT1B1 IFI44 PRKD2 GOLM1 PLK2 SAMD9 PAPOLA ZNF320 PCSK9 TAPT1 CCDC62 PROM1 DNAH5 EPPK1 TSFM DNAJC15 RNF183 ARRB1 TFPI2 UFM1 IRF9 CD82 CYS1 SLPI RBPMS RHEX XAF1 SERPINB2 SOD2 SYNGR1 WSB1 LNPK APOL1 GNAI1 MARVELD2 SLC5A9 USP28 TRIM10 PAG1 CAPN12 DCBLD1 TMEM106A PTPRU WDR33 HLA-C ZNF470 FUCA1 FLRT3 SLC43A2 SLC1A4 P3H2 IRF7 MAP3K13 RGS3 SAT1 MSTO1 CHST4 PPP1R14D ZNF658 SCD TDRD7 STARD4 GIMAP2 PTK7 LTBP1 RGS12 RUFY2 CLTRN ADH6 SEC24A DAB2IP SLC6A6 MYCL IRS2 TAPBPL SLC18B1 TCIM MIDN NRXN2 CSAD ZC3H12C SPINT1 DUSP10 PTGES SLC35A3 PPFIA4 EPOR VPS53 ETV6 DYRK2 GPR160 RIN2 SAMD12 CAPN3 CTSC CDC42EP5 TLR3 PCGF5 GNAS SOWAHC IFIH1 KRT19 STARD10 PLA2G4A BID IFT70A PBLD ZNF654 AGR2 STARD5 CREG1 ERO1A SLC52A3 EPB41L5 COL1A1 AP3S2 INTU CXCL11 YIPF6 SLC4A11 RNF145 TTC6 SLC44A2 PPM1K CDC42SE2 IL13RA2 TRPS1 VPS9D1 HOXB8 IL1R1 PARD3 NR1H4 TUSC3 PRKACB GLDC TPCN2 CYP4F3 SESTD1 HSD17B3 AMOTL1 FAAH2 IL27RA TMF1 SLC5A3 COL28A1 PSMG4 PKD1L2 RRAGA LAMP3 PTPRH FAM20A ZNF467 C9orf152 SLC44A5 SLC30A1 SERINC2 PHLPP1 ARMCX3 GLMP SOX9 MAGED2 CRYBG2 SSBP1 MAP3K9 GRK3 ISG20 IFNGR2 COL15A1 NLRP7 ALAD TMEM117 LAPTM4B NFIB TRAFD1 JHY PPP2R3A COL27A1 TLR1 PGAP3 RERG KRT13 ALPK3 VLDLR FAM8A1 MMP12 HLA-A FBRSL1 IL4R CPD GK3 TMC4 TRIB1 DSC3 TMEM63A CEL MAP2K3 PTPN22 AKR1A1 S100A7A PIK3C2B VPS13A OSTM1 MUC4 ANKRD36B F2RL1 PARP14 SLC60A1 PI3 GABRB3 DIAPH2 PDCD4 AVIL CACHD1 GJB5 RFX7 IKZF2 IFITM3 PDZD8 FXYD3 IER5L PPM1B PKD2 CDC14B EPHB1 MPZL2 RBBP6 HSD17B2 SLITRK6 LGSN PPP4R4 PLA1A PLXNA2 SPRR2B CEBPD B3GNT7 DYNC2I1 PDGFA TMOD2 C4BPA ENKUR TSPAN2 PGK1 LDLR KDM3A TP53INP2 GLUL PCDHGA4 CEMIP EHF PYCR2 KIAA0040 SOCS1 GSDMC TMC5 PPFIBP1 TGFBR1 B3GNT5 RNF125 PDXK KRT6B SMIM14 RAB14 XCL1 FAM3D PRKAA2 GLRX RBM12B BPNT1 SCPEP1 ATRN LHPP SP110 ATP11B SLC4A4 CA2 CAMSAP1 STOM SUSD2 SESN1 BTN3A1 TMEM67 LRRC1 HS3ST1 SUSD6 CD14 KITLG ZNF223 DORIP1 STEAP2 SNX16 TPD52 IFITM1 TMTC3 CRP POFUT4 SAMD9L GJB6 UBE2Q1 ODF2L NCF4 KPNA5 FGD4 FAM110C PRLR REEP1 DLG3 TBX15 NR1I2 VSNL1 ERBB3 SLC25A27 RORC KYNU ACMSD PRRX2 PER2 PITX1 CABP4 YIPF4 C1QTNF6 RNASE1 PPP1R13L SLC44A3 LGR6 TNS1 TSPAN8 MYO9A MGAT3 SPRY4 CEPT1 ZNF75D P2RY6 CCDC146 CYP4B1 CDC50A DNM3 BACH1 DEGS2 MICAL2 ITGB6 TMEM59 TIGD2 SLCO2A1 CYP26B1 RESF1 PPP2R2B IL10RB C1orf116 ABI3BP ADGRF5 KCNQ3 YPEL2 NR2F1 TNFRSF11A NANOS1 TACSTD2 RSAD2 ZNF782 DBT ZNF83 ERO1B ANXA4 DAB2 NEBL OAS3 CISH ANGPTL4 OS9 DISP1 DNAJB9 CSRP2 RGS2 TMEM40 NALF2 TP63 NKAP NNMT TOP6BL A2ML1 DGCR2 TRPC6 IFNAR2 ARHGAP45 LRFN3 SMCO4 ZNF275 NDRG1 GJB2 FZD5 RNASE7 IFI30 ZFYVE28 SLC40A1 JADE1 TIMP3 KLK11 SIK1 THBD ZFYVE16 MTHFD2L GLYATL1 TPST1 ALPG ZBED8 IL6 SPTSSA ZCCHC2 GRAMD2A C2orf68 PPP1R3B CCDC50 SOCS3 PRRC1 DAPP1 PRICKLE2 ITM2B SLC39A5 TNFRSF14 PSMB8 DDIT4 MARK1 PCDHB14 SUSD4 SHC2 STEAP4 KCNC4 WDR45B SLC25A46 PRMT6 DHCR7 CXCL2 PLXNB2 SCNN1A DNAJC12 BCL6 ZSCAN4 SAV1 ZNF277 CHSY1 ALDH18A1 HLA-DMB TANC2 STK4 RALGAPA2 CSTB PHACTR3 EMP2 ZNF547 ALS2 BEST4 LGALS9 PHF2 IFIT5 GBP2 KRT12 MUC1 RTP4 CFHR2 SLC6A12 VTCN1 TRIM14 ANKRD37 GOSR2 ARHGAP5 KCNK6 KLF5 PTGS2 PRDM1 CCL28 SLC6A14 ANXA13 DSP SLC29A2 STAT2 TPK1 CCL20 IGFL1 SOX6 RRAGD CAPNS2 CFH MYH14 SPRR1B IFIT2 AGPAT5 PPP1R1B ACVR1C LY96 CEACAM1 MTMR11 SULT1E1 PLA2R1 DNAH2 CLHC1 SLC30A7 HRH1 STRBP TMEM51 HK2 RND1 KDELR2 ARRDC4 KLK10 IRAK2 PAPSS2 NQO2 COBLL1 ATP6AP1 TMTC2 CFAP184 RAB11FIP1 SNX18 IGF1R TMBIM1 TRIM29 SPAG4 UBQLN2 ARHGAP30 ACKR3 TBC1D8 GSDME SERPING1 CARD16 HMGCS1 ATP7A NME7 CRISPLD1 CACNA1D ARID2 LYNX1 DAPK1 TSPAN1 SLC2A1 BIVM TMEM45A MMP13 NPAS2 ENPP5 ATOSA NRIP1 TMEM140 RGL1 CADM1 ZNF706 MAF MORF4L2 C5orf15 KRT6A GBP6 STAU2 ST3GAL1 GLTPD2 IFI16 NCOA1 ACOT4 BTN3A2 BST2 COXFA4L3 CYP1B1 TSC22D3 ABAT STC1 RASGRP1 CYP27B1 EPAS1 BGN NAMPT PPP1CB HECA ACSL1 CYP4X1 SPINK1 GPR68 N4BP2L1 TAPBP INTS7 PPL EXT1 AZGP1 MMP15 PLXNA3 RAMP1 CHI3L2 PER1 TMPRSS4 OTUD1 TTC39B CELSR1 RCAN2 AGPAT3 GCNT3 BCL2L14 PTPRJ MIA2 MAP3K5 KCTD14 RNF213 SPINK5 C1RL SIX1 PCDHB2 CDK12 LGALS2 AKR1C2 LACC1 FSD1L LYPD6B HMOX1 IREB2 DENND1A KCNJ16 FOS RPS6KA2 CEBPB YPEL5 TNFSF15 MX1 N4BP2 TMEM184A GRB14 GNA14 KANK1 CDK18 ZNF266 AKAP13 ADGRF4 ACVR1 MTR PTPRK SP100 IVNS1ABP FAM13A SECTM1 CPXM1 TTC9 DENND1B REL MFAP3L SDC1 KRT23 BCL11A SCCPDH TFG ZNF382 GAD1 TSPAN3 IDO1 UBTD2 TC2N HEG1 CYP24A1 TLE3 ATF7IP2 NIBAN1 ZIC2 SLC3A1 RCAN1 WFDC2 PTGR1 APOBEC1 TRIM73 GDPD1 SNAI2 HGSNAT ALPP SLC16A10 SCGB2A1 APOBEC3G IFI27 TEX2 SHB MGAT1 OCLN ASAH1 PIK3R1 BEAN1 VPS13C LLGL2 PRUNE2 KIAA1217 GDA S100A2 C8orf58 KRTAP4-1 RBM8A MAP3K8 TM9SF3 TMCC1 HLA-DRA PTPN2 KCTD1 CACNB2 IRF6 FAM81B PPP1R3E ASPHD2 DPP4 BATF2 TFF1 TMED10 IFIT1 TNIP3 TNFAIP6 BTBD9 NEDD9 ZNF395 SQLE CLDN2 LBH OGDHL SENP6 ALDH6A1 GUCY1B1 ERLIN2 PLEKHA8 CFLAR SLC67A2 MCC CYP39A1 EPS8L3 HLF JUP DST CCPG1 EPM2AIP1 ELF3 GALNT4 SLC44A1 ACER3 CLEC7A TPM1 TMEM170B UBE2L6 P4HA2 KLF8 ST14 LOXL2 SGMS1 EPB41L4B SYK DENND2D RNF128 SHANK2 ZNF738 HGD DENND4A NOTCH3 CX3CL1 XDH CTSH TENM2 CREBRF SGK1 REC8 AGA SYTL4 ARSJ PGLYRP4 PDE7A H2AJ TRIM31 L3MBTL3 RAP1GAP FOXP1 CXCL3 EXOC3 BHLHE40 CD163L1 WDR5B MLLT3 PTX3 BLNK NSMCE4A RIPK2 CATSPERB DOCK8 SORT1 CDK19 TNFAIP3 CTSL COG2 CXADR FXYD2 HNMT CLIC2 LONP2 WASF3 ID3 FBXL20 PDIA3 MTUS1 HABP2 PIK3R3 FBXO7 C21orf91 AKR1B10 THBS2 EPB41L1 LRP5 PDE5A DYNC2LI1 CEACAM7 NOX1 PHF11 CLDN7 PROM2 SMPX RAVER2 MAFF GUSB BDKRB2 CNDP2 ANXA10 ZNF585A C19orf18 ATP8B1 IFI44L FYB1 IFITM2 APOOL IDH1 ANK3 SH3PXD2B MYLIP C1orf115 THSD7A SPIDR CCL5 BLVRA C1S RABGEF1 DIPK1A COL13A1 TFCP2L1 CXCL14 MACROD2 LURAP1L GSTA4 MAGEA3 B2M GNE NUMB INHBA ARFGEF3 NR2F2 SLC27A3 JUND BCL3 ATP10B TPPP MUTYH AKR1C3 CIMAP1B IL36G SLC37A1 SCAF4 EIF4E3 ZNF503 APOL6 FKBP14 NCOA3 AP5S1 ICAM1 ADRB2 JAG1 ADGRV1 IGFBP3 TMEM214 TGFB2 RNASEL ARL4D RHOBTB1 GBP1 CLEC2B TRPM8 NECTIN2 CLINT1 HERC6 HEBP2 PPP1R3C RBM6 NKX3-1 SMARCA2 PARP10 TBC1D32 GALNT12 CERS6 JMY RAB7B MMAA ADM HHAT TJP2 CHM PLEKHG1 VEPH1 PTP4A1 PCLO DUSP9 CTSD DOK4 RIGI OSGIN2 UST PEX11A PDK1 KIF13A TNFSF13 RIMKLA IL1RN HNF1B TIPRL SGPP2 ERAP1 MUC16 FABP5 LAIR2 KCTD12 REV1 PLPP1 SPDEF TMEM39A CLRN3 ITGB4 HES4 BIRC3 AMOT IL1RAP ANPEP ZNF703 LIMCH1 DUSP23 MYRF HTR2C MYO1D EEIG2 EMB SNCAIP PANX1 EFS RAB43 ARLN FNTB DEPTOR LRRC19 SLC16A14 KCTD15 TP53INP1 EBI3 CAPN5 APCS GRIP1 ATP1B1 MT1X SH3BP2 PEX13 SDCBP2 NPC1L1 LRG1 SIRPA ALDH8A1 ERRFI1 ZBTB8A MIB2 KBTBD7 PID1 DNAH7 ALDOA AKR1C1 EHD4 SYT8 HLA-B ASGR2 KHDRBS1 SERPINA3 DHRS3 SLC31A1 CXCL1 SIDT1 HDAC9 PAPPA EIF2AK3 ELOVL6 FUT4 DIPK1B ACHE GGT6 TAF9B LY6D TMEM62 EFHC2 TMC6 RUNDC3A UTP14C MAFB CCR1 MX2 NF1 NMI PIGM TBC1D2B ATF3 SYTL2 CCNY GPD1 DGLUCY PRSS16 NSMAF GSTM3 GTPBP2 NFIL3 AZI2 CRYM KMO TLCD3A EVA1C TLL2 MXI1 ISG15 HYAL1 BACH2 NEURL3 GPR15LG LEMD1 LYZ HPGD SH3PXD2A IER5 TLE1 DEPP1 CEBPA NALF1 PRR15L ARSD SPRY1 SLC6A16 CEACAM6 HERC5 TMEM200B NIPSNAP3A TMEM37 SCN3A DENND2B VPS18 GALC ARHGEF10L KRT20 TUT7 ODAD4 MUC15 UBA7 CA9 AGFG1 RNF19A MYO5B PFKL DIRAS2 PLD5 TEP1 WAC INSR C9orf57 SFN BBLN MPC2 BCL2L15 ALG9 ZNF404 TKFC PELI2 LMBR1 DHRS7 POLI MACC1 ZDHHC21 CSGALNACT2 TBC1D30 C3 VGLL1 CTSK TARS3 APAF1 BATF S100A7 SLC1A1 NMRK1 IRAG2 CDH6 SLC16A7 DNAJC25 SRD5A3 GSAP PDE9A CDC14A FFAR2 RMDN2 RPS27L CXCL6 ZNF704 N4BP2L2 DUSP16 MSMO1 RCBTB2 MAGI2 FARP2 NFKBIA HLA-G RHOQ GPR157 SHFL TNS4
